Paper: PMC7844369
Source: Rummagene, which extracts columns of genes from supplementary tables. Genes are given as human symbols even where the study used another organism, and not in the table's order.

Column: fgene-11-583215.nxml--Gene_ID
Caption: genes had been shown to have single nucleotide polymorphisms (SNPs) from the query sites (**Table 5**)  Top 10 hyper- and hypomethylated genes in the whole blood genome in CRLILRA3BTG2PITX1NDRG4ARNT2ESPNLSPEGSULT1A1PTPN21SDC2VTRNA2-1FRG1BPRG2
Genes (11): SPEG PTPN21 PITX1 ARNT2 SDC2 PRG2 SULT1A1 BTG2 ESPNL LILRA3 NDRG4
